Gene lists read by software from the paper's tables and supplementary files (Rummagene). Names were converted to human gene symbols, whatever the organism studied; row order is not kept.

Genes (2050): AAAS, AAMP, AARS1, AARS2, AARSD1, AASDHPPT, ABCC1, ABCD3, ABCE1, ABCF1, ABCF2, ABCF3, ABHD10, ABHD14B, ABHD6, ACAA1, ACAA2, ACACA, ACAD8, ACAD9, ACADM, ACADS, ACADVL, ACAP1, ACAT1, ACAT2, ACIN1, ACLY, ACO1, ACO2, ACOT7, ACOX1, ACOX3, ACP1, ACSF2, ACSF3, ACSL1, ACSL3, ACSL4, ACSS1, ACTL6A, ACTN4, ACTR10, ACTR1A, ACTR2, ACTR3, ADA, ADAR, ADAT2, ADD1, ADD3, ADH5, ADK, ADNP, ADRM1, ADSL, ADSS2, AFG2B, AFG3L2, AGK, AGL, AGO2, AGO3, AGPS, AHCY, AHCYL1, AHNAK, AHSA1, AHSG, AIFM1, AIMP1, AIMP2, AIP, AK2, AKAP8L, AKR1A1, AKR1B1, AKR1C3, AKR7A2, ALAD, ALB, ALDH16A1, ALDH18A1, ALDH4A1, ALDH5A1, ALDH6A1, ALDH9A1, ALDOA, ALDOC, ALG1, ALG13, ALG5, AMPD2, ANAPC1, ANAPC16, ANAPC4, ANAPC7, ANKFY1, ANKMY2, ANKRD17, ANKRD28, ANP32A, ANP32B, ANP32E, ANXA1, ANXA11, ANXA2, ANXA4, ANXA5, ANXA6, ANXA7, AP1B1, AP1G1, AP1G2, AP1M1, AP1S1, AP2A1, AP2A2, AP2B1, AP2M1, AP2S1, AP3D1, APBB1IP, APEH, APEX1, API5, APMAP, APPL1, APRT, APTX, ARAP1, ARCN1, ARF4, ARF5, ARFGAP2, ARFRP1, ARG1, ARHGDIA, ARHGDIB, ARHGEF1, ARHGEF2, ARHGEF6, ARID1A, ARID2, ARIH1, ARL2, ARL3, ARL8B, ARMC6, ARMC8, ARPC1A, ARPC1B, ARPC2, ARPC3, ARPC4, ARPC5, ARRB2, ASH2L, ASMTL, ASNS, ASS1, ATAD1, ATAD2, ATAD3B, ATE1, ATG3, ATG4B, ATG7, ATIC, ATL3, ATP13A1, ATP1A1, ATP2A2, ATP2B4, ATP5F1A, ATP5F1B, ATP5F1C, ATP5F1E, ATP5MF, ATP5MK, ATP5PB, ATP5PO, ATP6V0A2, ATP6V1A, ATP6V1B2, ATP6V1E1, ATP6V1H, ATRX, ATXN10, ATXN2L, AURKA, AURKB, AZGP1, BABAM1, BAG2, BANF1, BARD1, BAZ1A, BAZ1B, BCAS2, BCAS3, BCCIP, BCKDHB, BCL11B, BCLAF1, BDH2, BLK, BLMH, BLVRA, BMS1, BNIP1, BOP1, BPNT1, BRAT1, BRCC3, BRD1, BRD4, BRIX1, BUB3, BUD31, BYSL, CA8, CAD, CALR, CAMK1D, CAMK2G, CAMK4, CAMKK2, CAND1, CANX, CAP1, CAPG, CAPN1, CAPNS1, CAPRIN1, CAPZA1, CAPZA2, CAPZB, CARHSP1, CARM1, CARS1, CASP14, CASP2, CASP3, CASP6, CASP7, CASP8, CBFB, CBS, CBX3, CBX5, CCAR1, CCAR2, CCND3, CCNK, CCT2, CCT3, CCT4, CCT5, CCT6A, CCT7, CCT8, CDC123, CDC23, CDC27, CDC37, CDC40, CDC42, CDC45, CDCA7, CDCA7L, CDIPT, CDK1, CDK2, CDK4, CDK5, CDK6, CDK7, CDKL5, CEBPZ, CELF1, CELF2, CENPV, CENPW, CEPT1, CES3, CFAP20, CFL1, CGGBP1, CHAF1A, CHAF1B, CHAMP1, CHD1, CHD1L, CHD4, CHEK2, CHERP, CHORDC1, CHTF18, CHUK, CHURC1, CIAO1, CISD1, CISD2, CKAP5, CLIC1, CLIC4, CLK1, CLK2, CLK3, CLPB, CLPP, CLPX, CLTC, CLUH, CMAS, CMPK1, CMPK2, CMSS1, CMTR1, CMTR2, CNDP2, CNN2, CNOT1, CNOT10, CNOT9, CNP, COMMD3, COMMD4, COMT, COPA, COPB1, COPB2, COPE, COPG1, COPG2, COPS3, COPS4, COPS5, COPS6, CORO1A, CORO1B, CORO7, COTL1, COX5B, COXFA4, CPNE1, CPNE3, CPSF1, CPSF3, CPT1A, CPT2, CRBN, CRIP1, CRIPT, CRLF3, CRYBG1, CRYL1, CS, CSDE1, CSE1L, CSK, CSN1S1, CSNK1A1, CSNK2A1, CSNK2A2, CSNK2B, CSRP1, CSTF1, CSTF2, CSTF3, CTBP1, CTDP1, CTDSPL2, CTNNBL1, CTPS1, CTR9, CTSA, CUL4A, CUTA, CWF19L1, CXorf38, CYB5R3, CYC1, CYCS, CYFIP1, CYFIP2, CYRIB, CZIB, DAD1, DAP3, DARS1, DARS2, DAZAP1, DBN1, DBR1, DCAF11, DCAF13, DCAF16, DCAF5, DCAF7, DCD, DCK, DCPH1, DCPS, DCTD, DCTN1, DCTN4, DCTN5, DCTN6, DCXR, DDAH2, DDB1, DDI2, DDOST, DDT, DDX1, DDX17, DDX18, DDX19A, DDX20, DDX21, DDX23, DDX24, DDX27, DDX39A, DDX39B, DDX3X, DDX42, DDX46, DDX49, DDX5, DDX50, DDX6, DECR1, DEF6, DEK, DENR, DERA, DFFA, DGKA, DGKE, DGKZ, DHCR24, DHCR7, DHRS4, DHRS7, DHX15, DHX29, DHX30, DHX33, DHX36, DHX40, DHX9, DIAPH1, DIMT1, DIP2B, DIS3, DKC1, DLAT, DLD, DNAAF10, DNAAF5, DNAJA1, DNAJA2, DNAJB1, DNAJC13, DNAJC2, DNAJC7, DNAJC9, DNM1L, DNM2, DNMT1, DNMT3A, DNPEP, DNPH1, DNTT, DOCK2, DPF2, DPP3, DPP9, DPYSL2, DRAP1, DRG1, DRG2, DSCC1, DSG1, DSTN, DTYMK, DUS1L, DUS3L, DUT, DYNC1H1, DYNLL1, DYNLT1, DYRK1A, ECH1, ECHS1, ECI2, ECM1, ECPAS, EDC4, EED, EEF1A1, EEF1B2, EEF1D, EEF1E1, EEF1G, EEF2, EEFSEC, EFL1, EFTUD2, EHD1, EIF1, EIF1AX, EIF2A, EIF2AK2, EIF2AK4, EIF2B1, EIF2B2, EIF2B3, EIF2B4, EIF2B5, EIF2S1, EIF2S2, EIF2S3, EIF3A, EIF3B, EIF3C, EIF3D, EIF3E, EIF3F, EIF3H, EIF3I, EIF3J, EIF3K, EIF3L, EIF3M, EIF4A1, EIF4A2, EIF4A3, EIF4E, EIF4G1, EIF4G2, EIF5, EIF5A, EIF5B, EIF6, EIPR1, ELAC2, ELAVL1, ELMO1, ELOB, ELOC, ELOVL5, ELP1, EMC4, EMG1, EML2, ENO1, ENO3, ENOPH1, EPB41, EPB41L2, EPHX2, EPRS1, ERCC2, ERH, ERLIN2, ERO1A, ERP29, ESD, ESYT1, ETF1, ETFA, ETFB, ETFDH, ETHE1, ETNK1, EXOC1, EXOC5, EXOSC1, EXOSC10, EXOSC2, EXOSC4, EXOSC5, EXOSC6, EXOSC7, EXOSC9, EZH2, EZR, FABP5, FADS2, FAHD2A, FANCD2, FANCI, FARSA, FARSB, FASN, FBL, FBXL18, FBXO22, FBXO3, FBXO4, FDFT1, FDPS, FDXR, FECH, FEN1, FER, FERMT3, FH, FHIP2A, FHL1, FKBP1A, FKBP3, FKBP4, FKBP5, FKBP8, FLG, FLG2, FLII, FLNA, FLNB, FMC1, FMNL1, FNBP1, FRG1, FTO, FUBP1, FUBP3, FUS, FXR1, FYB1, G3BP1, G6PD, GABARAPL2, GABPA, GAK, GALE, GALK1, GALK2, GALNT2, GAN, GANAB, GAPDH, GAPVD1, GART, GAS2, GATD3, GBE1, GBF1, GBP1, GCAT, GCDH, GCLC, GCLM, GCN1, GDI1, GDI2, GEMIN4, GEMIN5, GET3, GFM1, GFPT1, GFUS, GGH, GINS1, GLOD4, GLRX, GLRX3, GLS, GLUD1, GLUL, GLYR1, GMDS, GMFG, GMPPB, GMPS, GNAI2, GNAQ, GNAS, GNB1, GNB2, GNE, GNL1, GNL3, GNPAT, GNPDA1, GOT2, GPD1L, GPHN, GPI, GPKOW, GPS1, GRB2, GRHPR, GRK2, GRK3, GRWD1, GSDMD, GSK3A, GSK3B, GSPT1, GSR, GSS, GSTK1, GSTM1, GSTM3, GSTM4, GSTO1, GSTP1, GSTZ1, GTF2A2, GTF2E1, GTF2H2, GTF2I, GTF3C3, GTF3C4, GTPBP1, GTPBP4, GYS1, H1-4, H1-5, H2AZ1, HACD3, HACL1, HADH, HADHA, HADHB, HAGH, HARS1, HARS2, HAT1, HAUS5, HBB, HCFC1, HCLS1, HDAC1, HDAC2, HDDC2, HDGF, HDHD5, HEATR1, HECTD3, HELLS, HELZ, HERC4, HERC5, HIBADH, HIBCH, HINT1, HK1, HMCES, HMGA1, HMGB1, HMGB2, HMGB3, HMGCL, HMGN2, HNRNPA0, HNRNPA1, HNRNPA2B1, HNRNPA3, HNRNPAB, HNRNPC, HNRNPD, HNRNPDL, HNRNPF, HNRNPH1, HNRNPH2, HNRNPH3, HNRNPK, HNRNPL, HNRNPLL, HNRNPM, HNRNPR, HNRNPU, HNRNPUL1, HNRNPUL2, HP1BP3, HPF1, HPRT1, HRNR, HSD17B10, HSD17B11, HSD17B12, HSD17B4, HSD17B7, HSDL1, HSDL2, HSP90AA1, HSP90AB1, HSP90B1, HSPA14, HSPA1A, HSPA4, HSPA4L, HSPA5, HSPA8, HSPA9, HSPB1, HSPBP1, HSPD1, HSPE1, HSPH1, HUS1, HUWE1, IARS1, IARS2, IDE, IDH1, IDH2, IDH3A, IDH3B, IDI1, IFI16, IFT27, IGBP1, IGF2BP1, IGF2BP3, IKBKB, IKZF1, ILF2, ILF3, ILK, ILKAP, IMMT, IMPA1, IMPDH1, IMPDH2, INF2, INPP4A, INPP5B, INTS1, INTS11, INTS13, INTS14, INTS2, INTS5, INTS6, INTS8, INTS9, IPO11, IPO4, IPO5, IPO7, IPO9, IQGAP1, IRAK1, IRAK4, IRF2BP1, IRF2BP2, ISCA2, ISOC1, ITK, ITPA, IVD, JARID2, JUP, KARS1, KAT7, KAT8, KATNB1, KCNAB2, KDELR1, KDM1A, KDM2A, KHDRBS1, KHSRP, KIF11, KIF2A, KIF2C, KIF4A, KIF5B, KLC1, KPLCE, KPNA1, KPNA2, KPNA3, KPNB1, KRT10, KRT13, KRT14, KRT16, KRT17, KRT2, KRT5, KRT6B, KRT77, KRT78, KTI12, KYAT3, L2HGDH, LAMTOR5, LANCL1, LANCL2, LARP1, LARS1, LARS2, LASP1, LBR, LCK, LCMT1, LCP1, LDHA, LDHB, LEMD3, LGALS9, LIG1, LIG3, LIG4, LIMD2, LIMK1, LIMK2, LIMS1, LMNB1, LOC102724594, LONP1, LPCAT3, LPP, LPXN, LRPPRC, LRRC14, LRRC47, LRRC59, LRRFIP1, LRWD1, LSG1, LSM12, LSM2, LSM6, LSM7, LSS, LTA4H, LUC7L3, LYPLA1, LYPLA2, LYPLAL1, LYRM7, MACROD1, MACROH2A1, MAD2L1, MAEA, MAGOHB, MAP1A, MAP2K1, MAP2K2, MAP2K4, MAP3K7, MAP4K1, MAP4K2, MAP4K4, MAP4K5, MAPK1, MAPK12, MAPK14, MAPK3, MAPK8, MAPK9, MAPKAPK2, MAPKAPK3, MAPRE1, MAPRE2, MAST3, MASTL, MAT1A, MAT2A, MAT2B, MATR3, MAVS, MBD1, MBNL1, MBOAT7, MCCC2, MCEE, MCM2, MCM3, MCM4, MCM5, MCM6, MCM7, MCMBP, MCTS1, MDC1, MDH1, MDH2, MDN1, ME2, MED1, MED14, MED16, MED17, MED23, MEMO1, METAP1, METTL13, METTL14, METTL3, MGLL, MGMT, MIF, MIPEP, MIS18A, MKI67, MKLN1, MKRN2, MLEC, MMS19, MMUT, MOB1B, MOB4, MORF4L1, MOV10, MPC1, MPDU1, MPG, MPHOSPH8, MPI, MPP1, MPST, MPV17, MRM1, MRPL10, MRPL32, MRPL37, MRPL39, MRPL43, MRPL46, MRPL53, MRPS12, MRPS16, MRPS18B, MRPS24, MRPS27, MRPS30, MRPS34, MSN, MT-ATP8, MT-CO2, MTA1, MTA2, MTCH1, MTCH2, MTF2, MTHFD1, MTHFD1L, MTOR, MTPAP, MTPN, MTREX, MTX1, MUCL1, MYBBP1A, MYEF2, MYG1, MYH10, MYH9, MYL6, MYO18A, MYO1B, MYO1G, NAA10, NAA15, NAA25, NAA35, NAA50, NADK2, NAE1, NAMPT, NANP, NANS, NAP1L1, NAP1L4, NAPA, NAPG, NARS1, NARS2, NASP, NAT10, NAXD, NAXE, NBAS, NCAPD2, NCAPG, NCBP1, NCKAP1L, NDRG1, NDRG3, NDUFA2, NDUFB11, NDUFB9, NDUFS1, NDUFS2, NDUFS3, NDUFS7, NDUFV1, NEK7, NEK9, NELFB, NFKB1, NFX1, NFXL1, NHERF1, NHP2, NIF3L1, NIP7, NIPSNAP1, NIT1, NIT2, NKIRAS2, NKRF, NLE1, NLN, NMD3, NME2, NME7, NMT1, NNT, NOAZFP, NOC2L, NOL10, NOL11, NOL6, NOL9, NONO, NOP14, NOP2, NOP56, NOP58, NOSIP, NPEPPS, NPLOC4, NPM1, NRDC, NSDHL, NSF, NSMAF, NSMCE1, NSUN2, NSUN4, NSUN5, NT5C2, NT5C3B, NT5DC1, NT5DC2, NTPCR, NUBP2, NUCLEOLIN, NUDC, NUDCD1, NUDT1, NUDT21, NUMA1, NUP107, NUP133, NUP155, NUP160, NUP188, NUP205, NUP210, NUP214, NUP37, NUP43, NUP50, NUP93, NUP98, NUTF2, NXF1, OARD1, OAS3, OCIAD2, OGDH, OGFOD1, OLA1, ORC3, ORC5, OSBP, OSBPL11, OSGEP, OXCT1, OXSR1, P4HB, PA2G4, PAAF1, PABPC1, PABPC4, PAFAH1B1, PAFAH1B2, PAFAH1B3, PAICS, PAK1IP1, PAK2, PAPSS1, PARG, PARK7, PARN, PARP1, PARP12, PBK, PBRM1, PCBP1, PCBP2, PCID2, PCIF1, PCK2, PCLAF, PCMT1, PCNA, PCYT2, PDCD11, PDCD2, PDCD2L, PDCD6IP, PDE12, PDHA1, PDHB, PDIA3, PDIA4, PDIA6, PDLIM1, PDPR, PDS5A, PDS5B, PDXP, PEBP1, PEF1, PES1, PEX11B, PFAS, PFDN2, PFKL, PFKP, PFN1, PFN2, PGAM1, PGAM5, PGD, PGGT1B, PGK1, PGLS, PGM1, PGM2, PGM2L1, PGP, PHB1, PHF5A, PHF6, PHGDH, PHIP, PHKG2, PHPT1, PIH1D1, PIK3C3, PIK3CA, PIK3CD, PIK3R4, PIP, PIP4P1, PISD, PITPNA, PITPNB, PITRM1, PKM, PKN1, PKP1, PLAA, PLCG1, PLCG2, PLK1, PLRG1, PM20D2, PMM2, PMPCA, PMPCB, PNKP, PNN, PNP, PNPLA6, POGZ, POLA1, POLA2, POLB, POLD1, POLD2, POLDIP3, POLR1B, POLR1E, POLR2A, POLR2B, POLR2L, POLR3A, POP1, POP5, POR, PPA1, PPA2, PPAT, PPIA, PPIB, PPID, PPIE, PPIF, PPIG, PPIH, PPIL1, PPIL2, PPIL3, PPM1G, PPME1, PPP1CA, PPP1CB, PPP1CC, PPP1R8, PPP2CA, PPP2R1A, PPP2R2A, PPP2R5D, PPP3CC, PPP4C, PPP4R2, PPP5C, PPP6C, PPP6R3, PPWD1, PRDX1, PRDX2, PRDX3, PRDX5, PRDX6, PREB, PREP, PRKAA1, PRKACA, PRKAG1, PRKAR1A, PRKCA, PRKCB, PRKCH, PRKCQ, PRKDC, PRKRA, PRMT1, PRMT5, PRORP, PRP4K, PRPF19, PRPF3, PRPF38A, PRPF4, PRPF40A, PRPF6, PRPF8, PRPS1, PRPS2, PRPSAP2, PSAT1, PSIP1, PSMA1, PSMA2, PSMA3, PSMA4, PSMA5, PSMA6, PSMA7, PSMB1, PSMB10, PSMB2, PSMB3, PSMB5, PSMB6, PSMB7, PSMB8, PSMC1, PSMC2, PSMC3, PSMC5, PSMC6, PSMD1, PSMD10, PSMD11, PSMD12, PSMD13, PSMD14, PSMD2, PSMD3, PSMD4, PSMD5, PSMD6, PSMD7, PSMD8, PSMD9, PSME1, PSME2, PSME3, PSMG1, PSMG2, PSMG3, PSPH, PTBP1, PTCD3, PTDSS1, PTER, PTGES3, PTK2B, PTPA, PTPN1, PTPN11, PTPN2, PTPN6, PTPRC, PTRH2, PUM3, PUS1, PWP1, PWP2, PXMP2, PYCR2, PYGB, QNG1, QTRT1, QTRT2, RAB10, RAB14, RAB1A, RAB1B, RAB21, RAB35, RAB3GAP1, RAB3GAP2, RAB5C, RAB7A, RABGEF1, RABGGTA, RABGGTB, RABL2A, RABL2B, RAC1, RAC2, RACK1, RAD18, RAD21, RAE1, RALY, RAN, RANBP1, RANBP2, RANBP9, RANGAP1, RAP1B, RAP1GDS1, RARS1, RASA2, RAVER1, RB1, RBBP4, RBBP5, RBBP7, RBM12, RBM14, RBM17, RBM22, RBM28, RBM39, RBM4, RBM8A, RBPJ, RBX1, RCC1, RCC2, RCL1, RDH11, RECQL, RER1, RFC2, RFC3, RFC4, RFC5, RHOA, RHOF, RHOG, RHOT1, RIGI, RING1, RLIG1, RMC1, RMDN1, RMND5A, RNASEH2A, RNASEH2B, RNASEH2C, RNF114, RNF213, RNH1, RNMT, RNPEP, RNPS1, RO60, RPA1, RPIA, RPL10, RPL10A, RPL11, RPL12, RPL13, RPL13A, RPL14, RPL15, RPL17, RPL18, RPL18A, RPL19, RPL21, RPL22, RPL23, RPL23A, RPL24, RPL27, RPL27A, RPL28, RPL29, RPL3, RPL30, RPL31, RPL32, RPL34, RPL35, RPL35A, RPL36, RPL37, RPL37A, RPL38, RPL4, RPL5, RPL6, RPL7, RPL7A, RPL7L1, RPL8, RPLP0, RPLP1, RPLP2, RPN1, RPP30, RPP40, RPS10, RPS12, RPS13, RPS14, RPS15A, RPS16, RPS17, RPS18, RPS19, RPS2, RPS20, RPS21, RPS24, RPS25, RPS26, RPS27A, RPS28, RPS29, RPS3, RPS3A, RPS4X, RPS5, RPS6, RPS6KA1, RPS6KA3, RPS6KA4, RPS6KA5, RPS8, RPS9, RPSA, RPTOR, RRM1, RRM2, RRP12, RRP1B, RRP8, RRP9, RSL1D1, RTCA, RTCB, RTF2, RTN4IP1, RTRAF, RUNX1, RUVBL1, RUVBL2, S100A4, S100A7, S100A9, SAAL1, SACM1L, SACS, SAE1, SAFB, SAMD9, SAMM50, SARS2, SART3, SATB1, SBF1, SCCPDH, SCFD1, SCFD2, SCML2, SCP2, SCRN1, SDHA, SDHB, SDHC, SDR39U1, SEC13, SEC22B, SEC23A, SEC23B, SEC23IP, SEC24B, SEC24C, SEC24D, SEC31A, SEC61A1, SEH1L, SEMG1, SENP3, SEPHS1, SEPTIN1, SEPTIN6, SEPTIN7, SEPTIN9, SERBP1, SERPINB3, SERPINB8, SETD3, SF3A3, SF3B1, SF3B2, SF3B3, SF3B4, SF3B5, SF3B6, SFPQ, SFXN1, SGK3, SGTA, SH2D1A, SHMT1, SHMT2, SIN3A, SKIC3, SKP1, SLC16A1, SLC25A1, SLC25A10, SLC25A11, SLC25A19, SLC25A20, SLC25A22, SLC25A3, SLC25A32, SLC25A4, SLC25A5, SLC25A6, SLC27A2, SLC27A4, SLC35B2, SLC3A2, SLC4A1AP, SLFN11, SLFN5, SLIRP, SLK, SMAD2, SMAD3, SMAD4, SMAD5, SMARCA4, SMARCA5, SMARCC1, SMC1A, SMC2, SMC3, SMC4, SMC5, SMC6, SMCHD1, SMS, SMU1, SMYD2, SMYD3, SMYD5, SND1, SNRNP200, SNRNP40, SNRNP70, SNRPA1, SNRPB, SNRPC, SNRPD2, SNRPD3, SNU13, SNX6, SNX9, SOAT1, SORD, SP100, SPCS2, SPCS3, SPOUT1, SPR, SPRR2A, SPRR2E, SPTAN1, SPTBN1, SRC, SRI, SRM, SRP14, SRP54, SRP68, SRP72, SRP9, SRPK2, SRPRB, SRRM1, SRRM2, SRRT, SRSF1, SRSF10, SRSF3, SRSF7, SRSF9, SSB, SSRP1, ST13, STAG2, STAM, STAT1, STAT3, STAT6, STIP1, STK11, STK24, STK26, STK3, STK33, STK35, STK38, STK38L, STK39, STK4, STMN1, STRAP, STRBP, STRN3, STT3A, STT3B, STUB1, STXBP1, STXBP2, STXBP3, SUCLA2, SUCLG1, SUCLG2, SUGT1, SUMO2, SUPT16H, SUPT4H1, SURF4, SUZ12, SYMPK, SYNCRIP, TAGLN2, TALDO1, TAOK3, TARBP1, TARDBP, TARS1, TARS2, TASOR, TATDN1, TBC1D13, TBCA, TBCB, TBCD, TBCE, TBK1, TBL1XR1, TBL2, TBL3, TCEA1, TCOF1, TCP1, TDP1, TDP2, TECR, TEX30, TFAM, TGM1, THAP11, THAP12, THNSL1, THOC1, THOC2, THOC3, THOC5, THOC6, THOP1, THUMPD3, THYN1, TIA1, TIAL1, TIMCC, TIMM44, TIPRL, TKFC, TKT, TLE3, TLK2, TLN1, TM9SF2, TM9SF3, TMBIM6, TMEM11, TMEM135, TMEM205, TMEM214, TMEM263, TMEM33, TMPO, TMSB4X, TMX1, TMX2, TNPO1, TNPO2, TNPO3, TOE1, TOMM34, TOMM40, TOMM70, TOP1, TOP2A, TOP2B, TOP3A, TP53RK, TPI1, TPM3, TPM4, TPMT, TPP2, TPT1, TRA2B, TRAF2, TRAF5, TRAP1, TRAPPC1, TRAPPC11, TRAPPC8, TRIM25, TRIM26, TRIM28, TRIM33, TRIM4, TRIM56, TRIP12, TRIP13, TRMT1, TRMT10C, TRMT112, TRMT1L, TRMT5, TRRAP, TSFM, TSG101, TSLIG3B, TSN, TSR1, TTC39C, TTC4, TTC5, TTI2, TTLL12, TUBA1B, TUBB, TUBB4A, TUBB4B, TUBG1, TUFM, TWF2, TXN, TXNDC17, TXNDC5, TXNL1, TXNL4A, TXNRD1, TYMS, TYW3, U2AF2, UBA1, UBA2, UBA3, UBA5, UBA6, UBASH3B, UBE2D1, UBE2I, UBE2L3, UBE2M, UBE2V2, UBE3A, UBE4A, UBL5, UBR1, UBR2, UBR4, UBR5, UBR7, UBTF, UCHL5, UFC1, UFD1, UGDH, UHRF1, UMPS, UNC119B, UNC13D, UNC45A, UNG, UPF1, UPF2, UQCRC1, UQCRC2, URB1, URB2, UROD, USO1, USP11, USP13, USP14, USP22, USP3, USP36, USP39, USP4, USP48, USP5, USP7, USP9X, UTP15, UTP18, UTP20, UTP4, UTP6, VAC14, VAMP7, VAPA, VAPB, VARS1, VARS2, VAT1, VAV1, VAV3, VBP1, VCP, VDAC1, VDAC2, VDAC3, VKORC1, VPS11, VPS13C, VPS18, VPS26B, VPS29, VPS33B, VPS35, VPS35L, VPS45, VPS4A, VRK1, VTA1, WAPL, WARS1, WASF2, WDFY1, WDHD1, WDR1, WDR11, WDR12, WDR18, WDR3, WDR36, WDR4, WDR43, WDR45B, WDR5, WDR62, WDR7, WDR70, WDR73, WDR75, WDR76, WDR77, WDR82, WDR89, WRNIP1, XPNPEP1, XPO1, XPO5, XPO7, XPOT, XRCC1, XRCC5, XRCC6, XRN1, XRN2, YARS1, YBX1, YPEL5, YWHAB, YWHAE, YWHAG, YWHAH, YWHAQ, YWHAZ, YY1, ZAP70, ZC3H11A, ZC3H14, ZC3H15, ZC3H7A, ZC3H7B, ZC3HAV1, ZC3HAV1L, ZC3HC1, ZCCHC3, ZFR, ZMYM1, ZMYM2, ZMYM3, ZMYM4, ZNF207, ZNF280C, ZNF326, ZNF346, ZNF451, ZNF512, ZRANB2
Column: mmc5.xlsx-Dinaciclib_target_engagement_8-gene_name

Genes (1819): AAAS, AAMDC, AARS1, AARS2, AASDHPPT, ABCC1, ABCD3, ABCE1, ABCF1, ABCF2, ABHD10, ABHD14B, ABHD17B, ABHD6, ACACA, ACAD8, ACAD9, ACADM, ACADS, ACADVL, ACAP1, ACAT2, ACIN1, ACLY, ACO1, ACO2, ACOT13, ACOT7, ACOX3, ACSF2, ACSF3, ACSL1, ACSL3, ACSL4, ACSL6, ACSS1, ACTL6A, ACTN1, ACTN4, ACTR10, ACTR1A, ACTR2, ACTR3, ADAR, ADD3, ADH5, ADK, ADNP, ADSL, ADSS2, AFG2B, AFG3L2, AGL, AGO1, AGO2, AGO3, AGPAT1, AGPS, AHCY, AHCYL1, AHCYL2, AHNAK, AHSA1, AHSG, AIFM1, AIMP1, AIMP2, AK2, AKAP8L, AKR1A1, AKR1C3, AKR7A2, ALAD, ALB, ALDH16A1, ALDH18A1, ALDH4A1, ALDH5A1, ALDH9A1, ALG1, ALOX12B, ANAPC1, ANKRD28, ANP32A, ANXA1, ANXA11, ANXA2, ANXA4, ANXA5, ANXA6, ANXA7, AP1B1, AP1G1, AP1M1, AP1S1, AP2A1, AP2A2, AP2B1, AP2M1, AP2S1, AP3D1, APBB1IP, APEH, APEX1, API5, APOA1, APOBEC3G, APPL1, AQR, ARAP1, ARCN1, ARF4, ARF5, ARFGAP2, ARG1, ARHGDIB, ARHGEF1, ARHGEF6, ARID1A, ARL6IP1, ARMC6, ARPC1A, ARPC1B, ARPC2, ARPC5, ARRB2, ASH2L, ASMTL, ASNS, ATG3, ATG4B, ATG7, ATIC, ATL3, ATP13A1, ATP1A1, ATP2A2, ATP5F1A, ATP5F1B, ATP5F1C, ATP5MF, ATP5MK, ATP5PB, ATP5PD, ATP5PO, ATP6V0A1, ATP6V1A, ATP6V1B2, ATP6V1H, ATXN10, ATXN2L, AURKA, AURKB, AZGP1, BABAM1, BAG2, BAG6, BANF1, BAZ1A, BAZ1B, BCAS2, BCCIP, BCLAF1, BCS1L, BDH1, BDH2, BLK, BLMH, BLVRA, BMI1, BOP1, BPNT1, BRD1, BRD4, BRIX1, BTAF1, BUB3, BUD31, BYSL, BZW1, CACYBP, CAD, CALR, CAMK1D, CAMK2G, CAMK4, CAMKK1, CAMKK2, CAND1, CAP1, CAPG, CAPN1, CAPNS2, CAPRIN1, CAPZA1, CAPZA2, CAPZB, CARM1, CARMIL2, CARS1, CASP14, CASP2, CASP3, CASP6, CASP7, CAT, CBX3, CBX5, CCAR1, CCAR2, CCDC47, CCND3, CCT2, CCT3, CCT4, CCT5, CCT6A, CCT7, CCT8, CDC23, CDC27, CDC37, CDC40, CDC42, CDC45, CDIPT, CDK1, CDK12, CDK2, CDK4, CDK5, CDK7, CDK8, CDKL5, CDKN2AIP, CEBPZ, CELF1, CELF2, CENPV, CES3, CFAP20, CGGBP1, CHAMP1, CHD1, CHD1L, CHD4, CHEK2, CHERP, CHORDC1, CHUK, CIAO1, CISD1, CISD2, CKAP5, CLIC1, CLIC4, CLK2, CLK3, CLPB, CLPX, CLTB, CLTC, CLUH, CMAS, CMPK1, CMPK2, CMSS1, CMTR1, CMTR2, CNDP2, CNN2, CNOT1, CNOT10, CNP, COG1, COL1A1, COPA, COPB1, COPB2, COPE, COPG1, COPG2, COPS2, COPS3, COPS4, COPS5, COPS6, COQ5, CORO1A, CORO1C, CORO7, COTL1, CPNE1, CPNE3, CPSF1, CPSF2, CPSF4, CPSF6, CPT1A, CPT2, CRIP1, CRLF3, CRYBG1, CRYZ, CS, CSDE1, CSE1L, CSK, CSN1S1, CSNK1A1, CSNK2A1, CSNK2A2, CSTA, CSTF1, CSTF3, CTBP1, CTH, CTNNBL1, CTPS1, CTR9, CTSD, CUL2, CUL4A, CUTA, CWF19L1, CYB5R1, CYB5R3, CYCS, CYFIP1, CYFIP2, CYRIB, CZIB, DAD1, DAP3, DARS1, DAZAP1, DBNL, DBR1, DCAF11, DCAF13, DCAF7, DCAKD, DCK, DCPH1, DCPS, DCTD, DCTN1, DCTN4, DCXR, DDAH2, DDB1, DDB2, DDT, DDX1, DDX18, DDX19A, DDX21, DDX23, DDX24, DDX27, DDX39A, DDX39B, DDX3X, DDX46, DDX50, DDX6, DECR1, DECR2, DEF6, DEK, DENR, DERA, DFFB, DGKA, DGKZ, DGLUCY, DHCR24, DHCR7, DHRS4, DHRS7, DHX15, DHX16, DHX30, DHX36, DHX9, DIAPH1, DIMT1, DIP2B, DIS3, DIS3L, DKC1, DLAT, DLD, DNAAF10, DNAAF5, DNAJC11, DNAJC13, DNAJC7, DNM1L, DNM2, DNMT1, DNMT3A, DNPEP, DNPH1, DNTT, DOCK2, DPP3, DPP9, DPYSL2, DRAP1, DRG1, DRG2, DSC1, DSCC1, DSG1, DSP, DSTYK, DTL, DTYMK, DUSP12, DYNC1H1, DYNLL1, DYNLT1, DYRK1A, EARS2, ECH1, ECHS1, ECM1, ECPAS, EDC3, EDC4, EED, EEF1A1, EEF1B2, EEF1D, EEF1G, EEF2, EEFSEC, EFL1, EFTUD2, EIF1, EIF1AX, EIF2A, EIF2AK2, EIF2AK4, EIF2B3, EIF2B4, EIF2B5, EIF2S1, EIF2S2, EIF2S3, EIF3A, EIF3B, EIF3C, EIF3D, EIF3E, EIF3F, EIF3H, EIF3I, EIF3K, EIF3L, EIF4A2, EIF4A3, EIF4G1, EIF4G2, EIF5, EIF5B, EIF6, ELAC2, ELAVL1, ELMO1, ELMOD2, ELOB, ELOC, ELP1, ELP2, EMC4, EMC8, EMG1, EML2, ENO1, EPB41, EPHX2, EPRS1, ERAP1, ERCC3, ERH, ERI3, ERO1A, ERP29, ESD, ESYT1, ESYT2, ETF1, ETFB, ETHE1, ETS1, EXOC2, EXOC5, EXOSC1, EXOSC10, EXOSC2, EXOSC7, EXOSC8, EXOSC9, EZH2, EZR, FADS2, FAH, FAHD1, FAHD2A, FAM120A, FAM120B, FAM76A, FANCI, FARS2, FARSA, FARSB, FASN, FASTKD4, FBL, FBXL12, FBXL18, FBXO3, FCF1, FDFT1, FDPS, FDXR, FECH, FEN1, FER, FERMT3, FH, FHIP2A, FKBP1A, FKBP3, FKBP4, FKBP5, FKBP8, FLG, FLG2, FLII, FLNA, FLNB, FMNL1, FN3KRP, FNDC3A, FRG1, FRYL, FTO, FTSJ3, FUBP1, FUS, G3BP1, G6PC3, G6PD, GABARAPL2, GALE, GALK1, GALNT2, GANAB, GAPDH, GART, GAS2, GATD1, GATD3, GBE1, GBF1, GCAT, GCDH, GCLC, GCLM, GCN1, GDI1, GDI2, GEMIN4, GEMIN5, GET3, GFM1, GFPT1, GFUS, GGH, GIMAP1, GIMAP4, GIMAP7, GLIPR2, GLMN, GLO1, GLOD4, GLRX, GLRX5, GLS, GLUD1, GLUL, GLYR1, GMDS, GMFG, GMPPB, GMPS, GNAI2, GNAI3, GNAS, GNB2, GNE, GNL1, GNL3, GNPAT, GNPDA1, GOT2, GPATCH8, GPD1L, GPI, GPS1, GRB2, GRHPR, GRK2, GRK3, GRSF1, GRWD1, GSDMA, GSDMD, GSK3A, GSK3B, GSPT1, GSR, GSTK1, GSTM1, GSTM3, GSTO1, GSTP1, GSTZ1, GTF2B, GTF2I, GTF3C3, GTF3C4, GTF3C5, GTPBP1, GTPBP4, GYS1, H1-4, H1-5, H2AZ1, HACD3, HACL1, HADH, HADHA, HADHB, HAGH, HAL, HAT1, HBB, HCFC1, HDAC1, HDAC2, HDAC3, HDDC2, HDGF, HDGFL2, HDHD5, HEATR1, HECA, HERC4, HERC5, HGS, HIBADH, HIBCH, HINT1, HINT3, HK1, HLTF, HMBS, HMCES, HMGCL, HMGCS1, HNRNPA0, HNRNPA1, HNRNPA2B1, HNRNPA3, HNRNPAB, HNRNPC, HNRNPD, HNRNPDL, HNRNPF, HNRNPH1, HNRNPH2, HNRNPH3, HNRNPK, HNRNPL, HNRNPLL, HNRNPM, HNRNPR, HNRNPU, HNRNPUL1, HNRNPUL2, HP1BP3, HPF1, HPRT1, HRNR, HSD17B10, HSD17B11, HSD17B12, HSD17B4, HSD17B7, HSDL1, HSDL2, HSP90AA1, HSP90AB1, HSP90B1, HSPA14, HSPA4, HSPA4L, HSPA5, HSPA8, HSPA9, HSPBP1, HSPD1, HSPE1, HSPH1, HTATSF1, HTT, HUS1, HUWE1, IAH1, IARS1, IARS2, IDE, IDH1, IDH2, IDH3A, IDH3B, IDI1, IFI16, IGBP1, IGF2BP1, IGF2BP3, IKZF1, ILF2, ILF3, ILK, ILKAP, IMMT, IMPDH2, INPP4A, INPP5B, INTS1, INTS11, INTS13, INTS15, INTS2, INTS5, INTS8, INTS9, IPO4, IPO5, IPO7, IPO9, IQGAP1, IRAK1, IRAK4, IRF2BP1, IRF2BP2, ISOC1, ISOC2, ITK, IVD, IVL, IVNS1ABP, JARID2, JUP, KARS1, KAT7, KAT8, KCNAB2, KDELR1, KDM1A, KDSR, KHDRBS1, KHSRP, KIF2A, KIF2C, KIF5B, KIN, KLC1, KPNA2, KPNA3, KPNB1, KPRP, KRT1, KRT10, KRT14, KRT16, KRT17, KRT2, KRT27, KRT31, KRT36, KRT4, KRT5, KRT6A, KRT71, KRT77, KRT78, KRT80, KRT82, KRT83, KRT85, KRT9, KYAT3, L2HGDH, LANCL1, LANCL2, LARP1, LARS1, LARS2, LBR, LCK, LCMT1, LCP1, LDHA, LDHB, LGALS1, LGALS9, LIG1, LIG3, LIG4, LIMD2, LIMK1, LIMK2, LIMS1, LMNB1, LMO1, LMO3, LMO4, LONP1, LPP, LPXN, LRPPRC, LRRC14, LRRC47, LRRC57, LRRC59, LRRFIP1, LRWD1, LSM2, LSM4, LSM6, LSM7, LSS, LTA4H, LUC7L2, LUC7L3, LYPLA1, LYPLAL1, MACF1, MACROD1, MAP1A, MAP2K1, MAP2K2, MAP2K3, MAP2K4, MAP2K6, MAP3K7, MAP4, MAP4K1, MAP4K2, MAP4K4, MAP4K5, MAPK1, MAPK12, MAPK14, MAPK3, MAPK8, MAPK9, MAPKAPK2, MAPRE1, MAPRE2, MAST3, MASTL, MAT1A, MAT2A, MAT2B, MATR3, MAVS, MBOAT7, MCCC2, MCEE, MCM2, MCM4, MCM5, MCM6, MCM7, MCMBP, MDC1, MDH1, MDN1, ME2, MED14, MED16, MED20, MED23, MED24, MED30, MEMO1, METAP1, METTL16, METTL3, MGLL, MGMT, MGST3, MIF, MKLN1, MKRN2, MLEC, MLH1, MLST8, MMS19, MOB2, MOB4, MOCS3, MORF4L1, MOV10, MPDU1, MPHOSPH8, MPI, MPST, MRPL32, MRPL35, MRPL37, MRPL39, MRPL46, MRPL53, MRPS12, MRPS2, MRPS24, MRPS27, MRPS28, MSI2, MSMO1, MSN, MSRB2, MTA1, MTA2, MTCH1, MTCH2, MTF2, MTHFD1, MTHFD1L, MTOR, MTPAP, MTPN, MTREX, MTX1, MTX2, MYBBP1A, MYEF2, MYG1, MYH10, MYH9, MYO18A, MYO1B, MYO1G, MYO7B, NAA35, NACC1, NADSYN1, NAE1, NAGK, NAMPT, NAP1L1, NAP1L4, NAPA, NARS1, NARS2, NASP, NAT10, NAXD, NAXE, NBAS, NCAPD2, NCAPG, NCAPH, NCBP1, NCKAP1L, NDRG1, NDRG3, NDUFA10, NDUFA2, NDUFA9, NDUFAF3, NDUFS1, NDUFS2, NDUFS3, NDUFV1, NEK3, NEK7, NEK9, NELFB, NFKB1, NFXL1, NHERF1, NHLRC2, NHP2, NIF3L1, NIPSNAP1, NIPSNAP2, NIT2, NKIRAS2, NKRF, NMD3, NME2, NNT, NOC2L, NOL11, NOL9, NONO, NOP2, NOP56, NOP58, NPEPPS, NPLOC4, NPM1, NRDC, NSA2, NSD2, NSDHL, NSF, NSMAF, NSUN2, NT5C2, NT5C3B, NT5DC1, NT5DC2, NTPCR, NUBP2, NUCLEOLIN, NUDC, NUDCD1, NUDT11, NUDT15, NUDT21, NUDT8, NUMA1, NUP107, NUP155, NUP160, NUP188, NUP205, NUP37, NUP43, NUP50, NUP85, NUP88, NUP98, NUTF2, NXF1, OAS2, OAS3, OAT, OCIAD2, OGDH, OLA1, ORC4, ORC5, OSBP, OSBPL11, OSBPL8, OSGEP, OXCT1, OXSR1, P4HB, PA2G4, PAAF1, PABPC1, PABPC4, PACSIN2, PAFAH1B1, PAFAH1B2, PAFAH2, PAICS, PAK1IP1, PAK2, PAPOLA, PAPSS1, PARK7, PARN, PARP1, PARS2, PBK, PBRM1, PC, PCBP1, PCBP2, PCID2, PCIF1, PCK2, PCMT1, PCNA, PCYT2, PDCD11, PDCD2L, PDCD6IP, PDE12, PDHA1, PDIA3, PDIA4, PDIA6, PDLIM1, PDLIM5, PDPR, PDS5A, PDS5B, PDXDC1, PEBP1, PEF1, PES1, PEX11B, PFAS, PFKFB2, PFKL, PFKP, PFN1, PFN2, PGAM1, PGAM5, PGD, PGK1, PGLS, PGM1, PGM2, PGM2L1, PGP, PHB1, PHB2, PHF5A, PHF6, PHGDH, PHIP, PHKB, PHPT1, PIK3C3, PIK3CA, PIK3CD, PIK3R4, PIKFYVE, PIN1, PIN4, PITPNA, PITPNB, PITRM1, PKM, PKN1, PKP1, PLAA, PLCG1, PLPBP, PM20D2, PMPCA, PMPCB, PNKP, PNP, PNPLA6, POF1B, POGZ, POLA2, POLD1, POLD2, POLDIP3, POLR2A, POLR2B, POLR2L, POLR3A, POLR3B, POLRMT, POP1, POP5, POR, PPA1, PPA2, PPAT, PPIF, PPIG, PPIL1, PPIL2, PPM1G, PPME1, PPP1CB, PPP1R8, PPP2CA, PPP2R1A, PPP2R1B, PPP2R2A, PPP2R5C, PPP2R5D, PPP2R5E, PPP4C, PPP5C, PPP6C, PPWD1, PRDX2, PRDX3, PRDX6, PREB, PREP, PRIM1, PRKAA1, PRKAG1, PRKAR1A, PRKCA, PRKCB, PRKCH, PRKCQ, PRKDC, PRKRA, PRMT5, PRORP, PRP4K, PRPF19, PRPF38B, PRPF4, PRPF6, PRPF8, PRPS1, PRPS2, PRPSAP2, PSAT1, PSMA1, PSMA2, PSMA3, PSMA4, PSMA5, PSMA6, PSMA7, PSMB1, PSMB10, PSMB2, PSMB3, PSMB5, PSMB7, PSMB8, PSMC1, PSMC2, PSMC3, PSMC5, PSMC6, PSMD1, PSMD10, PSMD11, PSMD12, PSMD13, PSMD14, PSMD2, PSMD3, PSMD4, PSMD5, PSMD6, PSMD7, PSME1, PSME2, PSMG1, PSMG2, PSMG3, PTBP1, PTCD3, PTGES3, PTK2B, PTP4A2, PTPN1, PTPN11, PTPN2, PTPN6, PTPRC, PTRH2, PUM3, PUS1, PWP2, PXMP2, PYCR1, PYCR2, PYCR3, PYGB, QTRT1, QTRT2, RAB14, RAB2A, RAB35, RAB3GAP2, RAB7A, RABGGTA, RAC1, RAC2, RACK1, RAD50, RALY, RAN, RANBP2, RANBP9, RANGAP1, RAP1GDS1, RARS1, RASA2, RB1, RBBP4, RBBP5, RBBP6, RBM14, RBM22, RBM28, RBM39, RBM4, RBMX, RBPJ, RBX1, RCC1, RCC2, RCL1, RDH11, RECQL, REEP4, RER1, RFC2, RFC3, RFC4, RFC5, RFK, RHOC, RHOG, RHOT1, RIGI, RING1, RIPK1, RLIG1, RMC1, RMDN1, RNASEH2A, RNASEH2B, RNASEH2C, RNF213, RNH1, RNMT, RNPEP, RNPS1, RO60, RPA1, RPA3, RPF2, RPL10, RPL10A, RPL13, RPL13A, RPL14, RPL18, RPL18A, RPL19, RPL21, RPL22, RPL23, RPL23A, RPL24, RPL27, RPL27A, RPL28, RPL29, RPL3, RPL30, RPL32, RPL34, RPL35A, RPL36, RPL37, RPL37A, RPL4, RPL6, RPL7, RPL7L1, RPLP0, RPLP1, RPLP2, RPN1, RPP30, RPRD1B, RPS10, RPS12, RPS13, RPS14, RPS15A, RPS17, RPS18, RPS2, RPS20, RPS21, RPS23, RPS24, RPS25, RPS26, RPS27A, RPS28, RPS29, RPS3A, RPS5, RPS6, RPS6KA1, RPS6KA3, RPS6KA4, RPS6KA5, RPS8, RPS9, RPSA, RRM1, RRP12, RRP1B, RRP8, RRP9, RSL1D1, RSRC2, RTCA, RTCB, RTF2, RTRAF, RUNX1, RUVBL1, RUVBL2, S100A16, S100A4, S100A8, SAAL1, SACM1L, SACS, SAE1, SAFB, SAMD9, SAMM50, SARS2, SART3, SBF1, SCAF4, SCCPDH, SCFD1, SCP2, SCRN1, SCYL2, SDHA, SDHB, SDHC, SEC13, SEC23A, SEC23B, SEC23IP, SEC24B, SEC24C, SEC24D, SEC31A, SEC61A1, SEH1L, SENP3, SEPTIN6, SEPTIN7, SEPTIN9, SERPINA1, SERPINB12, SERPINB3, SERPINB8, SETD3, SF3A2, SF3A3, SF3B1, SF3B2, SF3B3, SF3B5, SF3B6, SFPQ, SFXN1, SGK3, SGTA, SH3BGRL3, SHMT2, SIN3A, SKIC3, SKP1, SLC25A1, SLC25A10, SLC25A11, SLC25A19, SLC25A20, SLC25A22, SLC25A3, SLC25A35, SLC25A4, SLC25A40, SLC25A5, SLC25A6, SLC27A4, SLC3A2, SLFN11, SLFN5, SLIRP, SLK, SMAD2, SMAD4, SMARCA4, SMARCA5, SMARCB1, SMARCC1, SMARCC2, SMC1A, SMC2, SMC3, SMC4, SMC5, SMCHD1, SMPD4, SMS, SMYD3, SMYD5, SND1, SNRNP200, SNRNP70, SNRPA1, SNRPB, SNRPD2, SNRPD3, SNU13, SNUPN, SOAT1, SON, SORD, SPCS2, SPR, SPRR1B, SPTAN1, SPTBN1, SPTLC1, SPTLC2, SRC, SRM, SRP14, SRP19, SRP54, SRP68, SRP72, SRP9, SRPK1, SRPK2, SRPRB, SRRM2, SRRT, SRSF10, SRSF11, SRSF3, SRSF7, SSB, SSRP1, ST13, STAG2, STAM, STAT1, STAT2, STAT3, STAT5B, STAT6, STK11, STK24, STK26, STK3, STK33, STK35, STK38, STK38L, STK39, STK4, STOML2, STRAP, STRBP, STT3A, STT3B, STUB1, STXBP1, STXBP2, STXBP3, SUB1, SUCLA2, SUCLG1, SUCLG2, SUPT16H, SURF4, SWAP70, SYNCRIP, TALDO1, TAOK3, TAP2, TARBP1, TARDBP, TARS1, TARS2, TASOR, TATDN1, TBC1D1, TBC1D15, TBC1D4, TBCA, TBCB, TBCD, TBCE, TBK1, TBL1XR1, TBL2, TBL3, TBPL1, TCEA1, TCOF1, TCP1, TECR, TEX30, TGFBRAP1, TGM1, TGM3, THAP12, THEM6, THOC1, THOC2, THOC3, THOC5, THOC6, THOP1, THUMPD1, TIA1, TIAL1, TIGAR, TIPRL, TKT, TLE3, TLK2, TLN1, TM9SF3, TMED10, TMEM11, TMEM126A, TMEM135, TMEM205, TMEM214, TMEM33, TMPO, TMSB4X, TMX2, TNPO1, TNPO2, TNPO3, TOMM40, TOMM70, TOP1, TOP2A, TOP2B, TPI1, TPM3, TPM4, TPMT, TPP2, TPT1, TRAF5, TRAP1, TRAPPC1, TRAPPC11, TRAPPC8, TRIM25, TRIM27, TRIM28, TRIM4, TRIP12, TRIP13, TRMT10C, TRMT112, TRMT1L, TRMT5, TRMT6, TRRAP, TSFM, TSLIG3B, TSN, TSR1, TTF2, TTLL12, TUBA1B, TUBB, TUBG1, TUFM, TXN, TXNDC12, TXNDC17, TXNDC5, TXNL1, TXNRD1, TYW3, U2AF2, U2SURP, UAP1, UBA1, UBA2, UBA3, UBA6, UBAP2L, UBASH3B, UBE2D1, UBE2F, UBE2O, UBE2Q1, UBE2V1, UBE2V2, UBE3A, UBR1, UBR4, UBR5, UBR7, UBTF, UGDH, UGP2, UMPS, UNC119B, UNG, UPF1, UPF2, UQCRC1, UQCRC2, UQCRFS1, URB1, URB2, UROD, USO1, USP11, USP14, USP3, USP39, USP48, USP5, USP7, USP9X, UTP15, UTP18, UTP20, UTP23, UTP4, UTP6, VAC14, VARS1, VARS2, VAT1, VAV1, VCP, VDAC1, VDAC2, VDAC3, VIM, VPS13C, VPS16, VPS35, VPS4B, VRK1, VTA1, WARS1, WDHD1, WDR1, WDR11, WDR12, WDR18, WDR3, WDR36, WDR37, WDR4, WDR43, WDR45B, WDR48, WDR5, WDR62, WDR7, WDR70, WDR73, WDR74, WDR75, WDR77, WDR82, WDR89, WRNIP1, XAB2, XPNPEP1, XPO1, XPO5, XPO7, XPOT, XRCC1, XRCC5, XRCC6, XRN2, XYLB, YARS1, YWHAB, YWHAE, YWHAG, YWHAH, YWHAQ, YWHAZ, ZAP70, ZC3H11A, ZC3H14, ZC3H15, ZC3H7A, ZC3H7B, ZC3HAV1, ZC3HAV1L, ZC3HC1, ZFPL1, ZFR, ZMPSTE24, ZMYM2, ZMYM3, ZNF207, ZNF326, ZNF346, ZNF451, ZNF512, ZNF598, ZRANB2
Column: mmc5.xlsx-EKI-785_target_engagement_9-gene_name

Paper: PMC12076712 (part 11 of 13)
